Paper: PMC5696709
Gene lists read by software from the paper's tables and supplementary files (Rummagene). Names were converted to human gene symbols, whatever the organism studied; row order is not kept.

Column: ol-14-06-6562.nxml--Gene
Caption: normalized relative to a set of two reference genes [GAPDH and transferrin receptor (TFRC)] (**Table I**)  Quantitative polymerase chain reaction primers of the ErbB familyTFRCGAPDHEGFRHER2HER3HER4
Genes (6): ERBB2, GAPDH, EGFR, ERBB4, ERBB3, TFRC
